Paper: PMC13516369
Gene lists read by software from the paper's tables and supplementary files (Rummagene). Names were converted to human gene symbols, whatever the organism studied; row order is not kept.

Column: v1.xml-Table_9-Code
Genes (7): WHR1, CLIC1, PRB3, MSH5, C6orf47, GPANK1, BAG6
